Paper: PMC10952109
Gene lists read by software from the paper's tables and supplementary files (Rummagene). Names were converted to human gene symbols, whatever the organism studied; row order is not kept.

Column: fonc-14-1338022.nxml-Table_1-Gene
Genes (16): ATM, BAP1, BRIP1, DPYD, FANCA, FBXW7, FGFR3, MSH2, NF1, NF2, PTCH1, RAD51C, RAD51D, SMARCB1, SUFU, TP53
